Paper: PMC9711953
Source: Rummagene, which extracts columns of genes from supplementary tables. Genes are given as human symbols even where the study used another organism, and not in the table's order.

Column: ECAM2022-2566407.nxml--Name
Caption: core targets, which were filtered by degree, BC, and CC values (Figure 2(b) and **Table 1**  The core targets of GGD in the treatment of CHD, which are screened by degree, Betweenness centrality (BC), and Closeness centrality (CC) valuesEGFRMAPK3RELAESR1CCND1ARPTGS2NR3C1PTPN11CYP3A4
Genes (10): PTGS2, PTPN11, ESR1, NR3C1, AR, RELA, CYP3A4, EGFR, MAPK3, CCND1
